Gene lists read by software from the paper's tables and supplementary files (Rummagene). Names were converted to human gene symbols, whatever the organism studied; row order is not kept.

Genes (7): FAH CRP SAA1 SERPINA3 APOA2 CD5L CNDP1
Column: ijms-26-05771.nxml-Table_1-DEPs

Paper: PMC12192878
